Paper: PMC11494179
Gene lists read by software from the paper's tables and supplementary files (Rummagene). Names were converted to human gene symbols, whatever the organism studied; row order is not kept.

Column: 42003_2024_7051_MOESM4_ESM.xlsx-proteinGroups-Gene_names
Genes (731): AATF ABCF1 ACAT1 ADAR AFG2A AGL AGO1 AGO3 AGTR2 AHCY AIFM1 AKAP6 AKAP8L ALB ALYREF AMN1 AMOT AMZ2 ANKRD30B APOBEC3C APOBEC3F AQR ARF4 ARHGEF33 ARHGEF38 ARID1B ARL1 ASNSD1 ATG3 ATXN10 ATXN2 ATXN2L AUTS2 BAG4 BAZ2B BCAS2 BCL6B BCLAF1 BMP2K BMS1 BOP1 BYSL C10orf90 C1QBP C1orf35 C8orf33 CACNA1B CACNA2D3 CAD CAMSAP2 CAND1 CAPRIN1 CARD18 CARM1 CASC3 CBFA2T3 CCAR2 CCDC102B CCDC40 CCT3 CCT4 CCT6A CD44 CDC45 CDC5L CDKL5 CDKN2AIP CDX2 CDYL CECR2 CEP295 CFB CHD1L CHEK2 CHERP CHTOP CIRBP CLP1 CLTC CNBP CNKSR1 CNTN1 CPEB4 CPNE1 CPSF1 CPSF2 CPSF3 CPSF7 CRBN CRISPLD1 CSE1L CTPS1 CTSW CUL1 CUL3 CUL9 DAP3 DARS1 DCAF7 DCD DDB1 DDOST DDX1 DDX17 DDX18 DDX20 DDX21 DDX28 DDX31 DDX39A DDX41 DDX54 DDX55 DDX6 DGKK DHX15 DHX29 DHX30 DHX36 DHX38 DHX57 DHX9 DIABLO DIMT1 DKC1 DLST DNAH12 DNAJA2 DNAJC10 DPF2 DSEL DSG1 EBNA1BP2 EEF1B2 EEF1G EEF2 EIF2S1 EIF2S2 EIF3D EIF3E EIF3F EIF3G EIF3I EIF3L EIF3M EIF6 EIPR1 ELAPOR1 ELAVL1 ELMO1 ELOB ELOC EPB41L4B EPRS1 ERAL1 ERH ERP44 ETF1 EWSR1 EXOSC10 EXOSC2 EXOSC9 FAM120A FAM120B FAM135B FANCI FARS2 FASN FASTKD2 FAT2 FBL FBXO21 FBXO34 FEN1 FGFR1OP2 FIP1L1 FLG2 FMR1 FNTA FOLH1 FTSJ3 FUBP1 FUS FXR1 FXR2 G3BP2 GADD45GIP1 GAR1 GATA6 GBP1 GCNA GEMIN4 GIPC1 GNL3 GNL3L GOLGA1 GPI GPR156 GREB1 GRM2 GRN GRPEL1 GRSF1 GTF2H4 GTF2I GTPBP10 GTPBP4 GUCY2F H1-10 H1-2 HAX1 HEPHL1 HNRNPA0 HNRNPA1 HNRNPA3 HNRNPAB HNRNPDL HNRNPH1 HNRNPH2 HNRNPK HNRNPL HNRNPU HSD17B12 HSP90AB1 HSPD1 HSPH1 HTT IFIT5 IGF2BP1 IGF2BP2 IGF2BP3 IL18R1 ILF2 ILF3 IMPA1 INTS8 IPO7 IPO9 IRS4 IRX4 ITGA6 KCNH7 KCTD6 KHDRBS1 KHDRBS3 KHSRP KIAA1586 KIAA1755 KIF27 KLHDC10 KLHL12 KLHL13 KLHL22 KLHL26 KLK11 KPNA2 KPNB1 KRR1 KRT1 KRT10 KRT14 KRT16 KRT17 KRT2 KRT5 KRT9 KTN1 LANCL1 LARP1 LARP1B LARP4 LARP4B LDHB LENG8 LGALS3BP LMOD3 LOXHD1 LRFN2 LRPPRC LRRC40 LRRC59 LSM12 LSM14A LUC7L2 LUZP4 LYAR LYST MCAM MCAT MCM7 MEPCE METTL16 METTL2B MLH1 MOV10 MRPL1 MRPL11 MRPL13 MRPL15 MRPL17 MRPL19 MRPL21 MRPL22 MRPL23 MRPL24 MRPL28 MRPL3 MRPL38 MRPL39 MRPL4 MRPL43 MRPL44 MRPL45 MRPL47 MRPL49 MRPL50 MRPL9 MRPS10 MRPS15 MRPS16 MRPS18B MRPS2 MRPS22 MRPS23 MRPS24 MRPS25 MRPS26 MRPS27 MRPS28 MRPS31 MRPS34 MRPS35 MRPS5 MRPS6 MRPS7 MRPS9 MRTFB MSH2 MSI2 MTDH MTERF3 MTHFD1 MTREX MTUS2 MVK MYBBP1A MYH10 MYO15A NAF1 NAP1L1 NAP1L4 NAT10 NCBP1 NCBP3 NCKAP1 NEB NGRN NHP2 NID1 NIFK NIP7 NLGN2 NLK NOA1 NOM1 NONO NOP2 NOP56 NOP58 NPM1 NPM3 NSUN2 NT5DC2 NUCLEOLIN NUFIP2 NUP155 NUP93 OGT OR4K17 OTX1 PABPC1 PABPC3 PABPC4 PABPN1 PAIP1 PAN2 PARP1 PATE4 PCBP1 PCBP2 PCMT1 PCMTD2 PCNA PDC PDCD6 PDE5A PDIA6 PELP1 PES1 PFN1 PGAM5 PHAX PHF6 PHYKPL PIK3R4 PIP PLA2G4C PLEKHO1 PLOD1 PLRG1 PLS3 PNN POFUT2 POLA1 POLDIP3 POLRMT POP1 PPP2R1A PRDX1 PRKRA PROCA1 PRPF19 PRPF39 PRPF4 PRPF40A PRPF6 PRPF8 PSAT1 PSMA4 PSMD13 PSPC1 PTBP1 PTCD3 PTTG1IP PUF60 PUM2 PURA PURB PWP1 QPCT RAB30 RAB3GAP2 RABGGTB RACK1 RALGAPA2 RALY RAN RARS1 RBM14 RBM17 RBM25 RBM28 RBM3 RBM34 RBM42 RBM45 RBM7 RBMX RBMXL1 RCC1L RCHY1 RDX RFC1 RFC3 RFC5 RGS17 RNASEH2B RNMT RO60 RPF2 RPL10 RPL10A RPL11 RPL13 RPL14 RPL15 RPL18 RPL18A RPL19 RPL21 RPL22 RPL22L1 RPL23 RPL23A RPL26L1 RPL27 RPL28 RPL29 RPL30 RPL31 RPL32 RPL34 RPL35A RPL36 RPL37A RPL38 RPL4 RPL5 RPL6 RPL7 RPL7L1 RPL8 RPL9 RPLP1 RPLP2 RPN1 RPN2 RPP25L RPS11 RPS12 RPS13 RPS14 RPS15 RPS16 RPS17 RPS18 RPS19 RPS20 RPS21 RPS23 RPS24 RPS25 RPS28 RPS29 RPS3 RPS3A RPS4X RPS5 RPS6 RPS6KA2 RPS7 RPS8 RPS9 RPUSD3 RPUSD4 RRP1B RRS1 RSL1D1 RTCA RTCB RTRAF RTTN RUVBL1 RUVBL2 S100A8 S100A9 SACK1G SART3 SCAF11 SCML2 SDCBP SDHA SEC13 SEC16A SEC23A SEC23B SEC24A SEC24B SEC24C SEC24D SEMG2 SERPINH1 SF1 SF3A1 SF3A3 SF3B1 SF3B3 SFPQ SFXN1 SIRT2 SKIC8 SKP1 SLC16A1 SLC25A1 SLC25A11 SLC25A13 SLC25A3 SLC25A5 SLC25A6 SLC3A2 SLC4A2 SLC5A3 SLTM SMARCA2 SMARCA4 SMARCB1 SMARCC1 SMARCC2 SMARCD1 SMARCD2 SMARCE1 SMU1 SNORC SNRNP200 SNRPA SNRPA1 SNRPB2 SNRPC SNRPD1 SNRPD2 SNRPD3 SNRPE SNRPF SNW1 SNX2 SNX7 SNX9 SPATA31H1 SPATS2 SRBD1 SRFBP1 SRI SRP14 SRP9 SRPK1 SRPK2 SRRT SRSF1 SRSF7 SRSF9 SSB SSBP1 SSR3 SSR4 SSRP1 STAU1 STK38 STMN3 STRAP SUPV3L1 SUZ12 SYF2 SYNCRIP TAF15 TBC1D30 TCHH TCOF1 TCP1 TDRD15 TECR TFAM TFB1M THOC1 THOC2 THOC6 THRAP3 TIA1 TIAL1 TIMM50 TIMMDC1 TMED9 TNP2 TNRC6A TNRC6B TNRC6C TOE1 TOP1 TOP2A TOP2B TRIM28 TRIM47 TRIP13 TRMT1L TRNAU1AP TRUB2 TSLIG3A TSR1 TTC22 TTF1 TTN TUBAL3 TUBB4A TUBB8 TUFM TXN U2AF1 U2AF2 U2SURP UBAP2 UBAP2L UBE2L6 UGGT1 UNC45A UNC5D UPF1 UPF3B UQCRC2 UQCRFS1 USP14 USP37 USP39 USP9X USPL1 UTP18 UTS2 VPS13C WASHC4 WDCP WDR64 XPO1 XPO5 XPOT XRCC5 XRCC6 XRN1 XRN2 XTBD1 YARS2 YBX1 YTHDC2 YTHDF1 YTHDF2 YWHAQ ZAP70 ZC3H11A ZC3HAV1 ZC3HAV1L ZCCHC3 ZCCHC8 ZFR ZIC2 ZNF219 ZNF326 ZNF440 ZNF518B ZNF532 ZNF609 ZNF629 ZNF658 ZRANB2 ZYG11B
